Source: Rummagene, which extracts columns of genes from supplementary tables. Genes are given as human symbols even where the study used another organism, and not in the table's order.

Genes (31): ARPC4, C9orf78, CALU, CDC20B, CHD2, DAPK3, DFFA, FAM131C, HOXA1, LCP2, MKNK1, MPP7, NHERF1, OARD1, OGFOD1, PABIR1, PDCD4, POLR3D, PRKAA1, SCEL, SERBP1, SH3RF2, SLC7A6OS, SPZ1, SRPK2, SSBP3, UCHL3, UQCRH, USE1, WWP2, ZFYVE19
Column: v1.xml-Table_2-Gene

Paper: PMC2852266
